Gene lists read by software from the paper's tables and supplementary files (Rummagene). Names were converted to human gene symbols, whatever the organism studied; row order is not kept.

Genes (314): SLC35B3, IL17A, SOCS4, ATP6V1B1, ELP3, CHD5, ECD, LIF, ABCC8, APBB1, PDE3A, MAVS, SORD, SLC10A3, FGF9, TBCD, B2M, FBXW5, DDX49, AURKA, TP63, FOLH1, MT1X, CCNL1, LY9, BCL6, PIK3C2B, PCSK5, MAGEE1, SWAP70, AHI1, NPAS2, H3C6, FAP, SLC25A10, PLXDC1, IL13RA2, GHR, RASIP1, CBLN3, NNT, ST6GALNAC1, DROSHA, CCL5, FMN1, SERPINB3, MYO3A, SLC4A4, TERF2, LAMB1, SEMA7A, FZD3, RGPD6, CPXM1, MC1R, BRCA2, RNF7, AKR1C3, SEH1L, PPP2R1B, HSPA9, CTPS1, DLD, HCN3, GPRC5B, E2F4, RPN1, MRPL52, H3-4, TGFBRAP1, GSK3B, ZNF544, PLAAT5, PIK3R1, ZNF675, UGT1A7, SGCB, DHDDS, PLK2, DZIP1, UBE2K, SLC17A2, SLC25A22, IST1, RAPGEF3, KDM1A, NR1H2, CCR2, MUC16, KCNRG, RPS6KB1, ADRA2A, ZC3H12A, TMEM132D, ZNF160, ALOX5AP, GATA2, SERPINB7, PSMB7, CCK, ATP8B4, NT5E, PEX14, NLGN1, CALM1, C8B, BMP2, PHC3, IFT25, OXT, PRKACA, ARF6, NR1I2, CIMAP2, GTF2H3, WNT10B, ATG5, PSMD4, DBP, PDGFRB, SLC8A3, TFR2, BRSK2, BCL10, NEU4, CRH, EIF4G1, LDLR, MERTK, PACSIN1, ADAM15, IFNE, CCNA1, NADSYN1, KIT, ACTR3, PPP1CA, DAG1, TMEM120A, LRRTM1, CSF2RB, OR8U3, LRRC15, RHOV, RHOF, DDX6, BRAF, MEF2A, USP33, RC3H2, SOX11, MOS, GDAP1, TNFRSF12A, WDFY2, BRD8, CAMSAP1, MRPS17, OR13C5, HAS2, GOLGA5, RTP2, NR5A1, IWS1, ZYX, TLR3, GLDN, LIN7A, CDY1B, NUMB, NLRC4, FUT3, NCKIPSD, ETV1, PRAMEF1, STING1, VANGL2, DTD2, PRKAG1, SPAG5, DPEP1, BICD1, PSMC5, LAMB2, IL6R, BCL2, ATF2, UBA52, GRM2, HDAC3, BPNT1, DNMT3B, FZD10, CLDN5, CSNK2B, KIF26B, MAP2K1, FLT1, TRIM37, MYOF, CANT1, P2RX1, TBX15, PYDC1, PSMC2, NOS1, LARS2, KATNA1, TRIM27, INPP4A, HTATIP2, CELSR1, LRP8, ATP6V0D1, UBC, SLC25A51, ACTL6A, ATP1A2, CYGB, OR6Y1, MYBBP1A, FEZ2, ZAP70, UBE4A, SOD2, POLR2J2, OXTR, COL4A1, BMPR2, OVOL2, TLE4, WDPCP, TGFB1, MIB1, BCL2L11, FCGR1A, SACK1D, PROK1, CNTNAP4, TOR1A, KPNA5, POMK, OR2T6, MEOX1, EBI3, MEF2D, TYW5, CUL5, DISC1, TLR9, EFNA1, EPHA4, DYNLL1, ITGAM, PRKACB, STIM1, DAB2IP, KCNK17, CADM2, P2RY4, PPP1R35, NR1H3, EIF2B5, LMO4, ZNF281, CPEB4, SETD4, USP14, EDEM2, CCKAR, SLC27A1, SRGAP2, RAF1, OR2L5, RPL35A, HMGCR, PLA2G2A, LCE3A, SUV39H1, SLC8B1, RANBP1, MYOD1, RPAIN, IL4R, DNM2, SARAF, BMP2K, IRF6, TIPIN, ODF2, ST8SIA6, CDK2, SLC25A6, RNF38, UPP2, CLIC2, TICAM1, PPP1R3E, MYZAP, IDE, SPIC, HRH1, GM2A, HOXB3, DKC1, GPRASP3, FOXJ3, RELB, EXOC2, ARPC5, GABARAP, MMP12, HNRNPD, NIPSNAP1
Column: pone.0200003.s006.txt--Unnamed_507

Genes (309): TREML1, BMPR2, NEIL1, ILK, SCARB1, SRPRB, CNTNAP1, RYR1, SMARCD3, SPINK13, IL26, RPE65, ACD, WASL, RGCC, WNT3A, UNC5A, CA9, CCM2L, P4HB, EIF2AK3, HEG1, NEB, VGF, ODF2, OR6K3, SCN3B, ATP6V0A2, KCNJ2, DIRAS1, TGFB2, ACVRL1, CNOT11, KCNK2, MAVS, UBA6, STOM, HEYL, LTF, SDC4, SERPINB9, SLC44A1, DERA, OR4D5, CHD2, NPTN, ADRA1B, ATP6V1C1, SOX9, EIF5A2, LEF1, SCAND1, B4GALT1, KCNH3, BNIP3L, CDC20, GDAP1, ANKRD27, IRF4, KCNK17, SARS2, TAL2, ERCC1, VAMP7, SERPINE1, F7, NOTCH1, PPARG, TNFRSF21, WNT4, SMAD4, SERPINH1, RCL1, ZNF304, NRAS, CITED2, SCFD1, SPAG17, ANXA7, TPH2, FGF16, PRKCE, SLC6A12, DHRS1, CDK5RAP3, HAVCR2, VAMP1, CACNA1G, SCRT1, GPR161, TRIM11, PTPRZ1, SNCA, H2BC12, CAMK2D, ADAMTSL4, B4GALT7, OPN1MW2, DNAH1, SLC26A7, TRIM61, STX3, CALCA, DSG1, SRC, KIF14, PYCR2, OR52A5, HINT2, GATAD2A, EGF, SH3GLB1, IRS1, ARC, KCNS3, GALR1, CTNNAL1, EHMT2, TSLIG2, HES3, PIH1D1, PPL, INTS13, KCNJ1, CSF3, CKS2, MYL3, OR4D2, PTPA, CYP2F1, LARS1, CPB2, MC2R, OR9A2, RAB8A, TLR3, TUBB3, LMAN2, NFKB1, PAX6, RACK1, YIF1A, UPP1, CNOT7, MAP3K5, RCBTB2, ZMYM6, RAMP2, AKR1E2, TAB1, NTSR1, TTC3, DPH3, NOX4, BCL10, ABHD2, ACOT7, PCNA, HAUS4, MYO10, ARL2BP, RIGI, SLC1A2, MAP3K4, CHD4, PDF, IL5, CITED1, H1-6, SAMSN1, C7, PAWR, TBC1D2, DSTN, TBPL1, ULK2, FGF21, ACTN2, DHX37, CARD14, SPG11, BDNF, TRAPPC5, AGBL5, TP53, PLAGL1, NGFR, KCNF1, TUSC3, TGFBR1, RAB33A, GRM2, TSPO, ARHGEF6, FBXL7, SLC26A4, PSMC4, FOXA3, AQP2, CTDNEP1, HNRNPK, CGN, DDX41, CYP4A11, PSMA7, BBS4, STMP1, DMRTC2, ACAD9, DUSP6, STK10, MOS, TMBIM6, COBLL1, POLR2D, CFAP74, SAA1, CDH3, CD27, DCLK1, OR1S1, SLC30A5, GC, CYSLTR2, ARNT2, ARHGEF19, POMK, SIRT1, FBXO44, HPX, PSMB1, RBBP4, DHX29, LAMTOR1, HNF4A, PABPC4, MBD2, MMP12, CACFD1, PIM1, PSMD4, MRPS18A, BMP5, PLP2, NDST1, TRPV1, SCYL1, COBL, MEGF8, MYOCD, SIRT7, DYNC1I1, RAF1, PRKAG1, NDC1, NEFL, ATF5, SH3TC2, AP2A2, ABCA1, RPRD1B, GATA2, KIF4A, PTPN2, ARID3A, CSNK2B, TOPORS, NPM1, NLGN1, ANK2, SPTBN5, NR1I3, ERCC3, NME3, FCGR3A, SLC9A1, CDK4, SUPT5H, MAPK1, SERPINA5, PKD1L2, ADH7, TDRD9, DRD3, LTA, HTR2C, GAP43, VPS26A, ALDOB, ABCC8, EVC, TRAM1L1, PSEN1, OPN1SW, DYNLT1, CABP7, PIGL, SF1, CBLC, HENMT1, MICALL1, CUL3, SNX7, ZHX2, DNASE1L2, SLC16A12, EPHB6, RALA, NKX2-5
Column: pone.0200003.s006.txt--Unnamed_508

Genes (304): P2RY6, FOXN1, SCRT2, TFIP11, TNFRSF14, GATA3, UBE2G1, RPS17, FBXO7, SENP8, NPAP1, SIDT2, ZSCAN2, EPHA5, PDPK1, TLR8, GTPBP2, NOTUM, NEFL, CHMP3, OR6M1, CGREF1, COL4A4, PSMB1, PEX2, SOX13, DRC1, SULT1E1, CACNA1A, MYH2, ZNHIT1, TSGA13, RHO, BEST2, COL1A2, PTPN22, IRX2, RAP1GAP, YWHAH, MPV17, PPP2R2D, F8, SREBF1, SINHCAF, CISD1, ANXA2, DEFA1B, ADARB1, AKR1B10, BCL6, TNNI3, ADAMTS13, NSFL1C, TUBB4B, EPHA7, SEC61A1, PSMA3, ESRRA, IFRD1, RGS20, DOCK7, TUBA8, GPNMB, NUP58, KIAA0753, MCUB, ARFGAP1, KCNN2, C2CD4A, DOC2A, ATP5ME, SPCS2, MEAF6, ATP6V0A2, GNAT2, RAB22A, NDC1, FDPS, P4HTM, GRIN3A, EFNB2, RHBDD3, CLN6, CALM3, YWHAG, CYP2E1, MYH9, CUX2, STEAP2, GRPR, OOEP, PIGB, NLRC3, DLX5, PKD2, MAFA, PTPRO, TLK1, MUC4, IFNA10, HSPA1A, ACHE, TKFC, TAS2R40, TMED10, TLR9, KNL1, HRG, MAT2B, SURF1, DAPK3, VAC14, PDXK, KHDRBS2, SLC26A3, FLNA, ZYX, NUMB, PLK4, RPL37, BMP7, PPP2R5A, JMY, C3, APOC3, THOC7, PITX1, MAPK8IP3, EIF2AK2, HSF2BP, STK39, ALOX15B, CBR3, HAS2, CREBBP, OR2L8, SLC17A3, U2AF2, SPATA2, F3, CCL11, CCNE1, WNT5A, LAMTOR4, ATP1A1, AREL1, LGI3, S100A8, PAFAH1B1, RASA1, HRH3, CTPS2, HBP1, TRIO, TSPO, CD46, PITX2, BRD7, UQCC3, LIPG, GPR146, LNPEP, RGS17, PAICS, DGAT1, TMEM79, PPP2R1A, N4BP2L2, NAA38, ARRB1, IL1RAPL1, MAP3K7CL, NOTCH1, LILRB2, ATPAF1, PRPF19, KIF3B, UBB, STOML2, EMD, KIF1B, POSTN, RPS4Y1, TBK1, LGALS3, ADAMTS7, ACVR1, BATF2, RPL41, DOK4, CCL18, GPC4, WDR48, VDAC2, CENPA, TM4SF4, SLC44A2, PSMD7, SEMA6A, NLRP3, HTR7, PTPN1, TRIOBP, CALB1, PLXNB2, CD84, MYO1D, ATP2B4, GRIA1, FAAP20, CTNNB1, HK1, ARL4C, TRNT1, RASD1, ZNF136, PLXNC1, H2BW1, MCM9, CLSTN2, GUCY1B1, ETS1, CASP8, RAB3GAP1, COL27A1, BAX, TNFAIP3, CAPN14, FLCN, NR1H2, PTK2B, ARSB, PSEN1, IL20, MAPK14, MAP3K7, LDB1, RCOR1, ANKRD17, MYO16, SLC11A1, CCL4, ERCC1, HTR3A, AKAP6, CATSPER1, PYGO2, DCX, ZNF706, SEMA5A, LHX2, SDCBP, SLC39A14, CARD14, HSP90B1, TRAF3, TPPP, DAB2IP, VWA8, LIPC, FAM131B, SLC38A11, NOSIP, KLHL14, DBN1, ATP6V1E1, NOBOX, MC3R, LILRB3, GNAQ, LRP6, SLC17A6, NANS, PTPN20, LRRC46, LLGL1, NRG3, TTK, PRKN, NLRP1, MARCKS, HLA-DPB1, AMN, ANK1, DAG1, NEUROG3, HDAC8, GABRQ, ARHGEF1, CASP8AP2, ERBB4, ITGB1, MAPK9, BGN, CPEB1, METRN, XCL1, CERT1, LATS2, TRMT2A, HAND1, UBE3A, S100B, CACNG1
Column: pone.0200003.s006.txt--Unnamed_509

Genes (300): CCDC88C, IGF1, ASAP2, EPHA7, NDUFA5, PSMD5, LPAR3, NR1H3, COG6, NAPA, PIK3R2, ITGA2B, MSH6, CPSF3, SMYD3, HIPK2, CARMIL2, DDX39B, CD40, PRKCA, FOXP1, STRC, RRAGC, RASAL3, DOP1B, SCX, FYN, PNRC2, SLC7A13, STX3, TGFBR3, BARHL1, LHX2, COXFA4, RAB43, ARHGAP1, PTBP3, TRIM24, MRPS14, POLR2J2, TRPV1, PCP2, DGUOK, PRKCD, PSTPIP1, ETF1, TADA2A, GNAI3, BBC3, DDIT4, DGKQ, SDC1, ITPR3, SDF2L1, ITK, KIRREL1, FGD2, SEMA3E, ATOH1, AGAP1, CAMK1D, ANXA2, PDCD10, GORASP1, DCTN1, RC3H2, TRIB3, SLC6A7, IL5, RFK, PMS1, PCK2, SRF, GSK3A, OR4P4, WHR1, RET, SNX6, CPNE6, LRP6, ENSA, BUB3, MRPL48, DOLPP1, HBA2, CYP2A7, SUPT5H, OR2AK2, CSK, MYOC, SEMA4C, MRO, OLFM4, CUL7, SLC25A31, NMUR2, EMD, OR6B3, SLC30A6, IST1, HSF4, DLX1, NACA, RAB29, MED1, PMPCB, RPS6KA5, ATP2C1, KBTBD6, CKAP2L, RPS21, CCNY, GPR142, PTGS2, RPS15A, HLA-DQB1, KIF4A, TRIM9, HADHA, S100A10, ACOT4, PEMT, TAOK2, PIBF1, KBTBD11, PROM1, MTX1, CD28, CALCA, TRIM32, AGO4, PACSIN3, MAP3K11, DPY30, PRKG1, PCDH12, DUSP26, IRS2, UNC13C, NOCT, INPP5E, EPX, RASGEF1A, CHPT1, BIRC2, ATP5F1D, HTR1B, SCRIB, BTN1A1, HSD3B2, H3C11, CYP19A1, RAX, UBA52, MSRB2, CAMKK2, AGTR1, STAR, NFATC4, EGF, NKX2-6, BDKRB2, AMOTL2, AGK, BRD4, PECAM1, SHH, TLN1, AGER, HS6ST1, EFNA5, HDAC2, DNAJC3, SMPD1, MYC, CARM1, CLN5, HLA-E, NOP58, PPEF2, RGS3, CDK5, TCFL5, HNRNPM, DOCK3, CD70, CREB3, GLCE, LEFTY1, CEP68, CTNNA1, EDNRB, TTC7A, GFM2, GLP1R, ENDOU, CLK2, MTAP, MT3, NRP1, DAG1, BCAR3, ZDHHC17, ROR2, KNTC1, MAP4K2, MAD2L1, PRKAR2B, ACBD5, NUP210, ARHGEF2, CNP, ARHGDIG, PKM, ZNF268, SRPK1, CDK7, SYT2, FAM161A, ACKR3, SLC30A9, TBCE, FHOD3, LEPROT, ADH7, GREM1, GAD2, HRH2, VAX2, ITPR2, YKT6, OR1L6, LIME1, PLK2, ATP1A3, KIF16B, IRS1, NDUFS7, POU3F2, NR2F6, DOCK5, BTG2, WNT3A, LAMTOR5, CHRNA7, TIMM9, ST18, STAP1, PRTFDC1, RNF212, LRRC4C, CDK9, CD36, SH3BP5L, AKR1C3, CRY1, MC4R, IFNGR2, BEST3, CPEB1, RAG1, NELL1, TBC1D19, RPS19, ZNF280D, RAD51, SLC16A10, SH3GLB1, RPH3AL, DMPK, SYAP1, LYL1, KLK6, FEV, PPP2R5B, DCX, NUMB, AMPH, KIFC2, ANGPT4, RHD, CPB2, SH3KBP1, MUC3B, MZT1, XCL2, DNM2, CD34, RGCC, MKKS, RHBDD1, ATP2A1, MAP10, TDG, OGN, RAD18, GOLGA2, CD74, ASIC2, H2BC3
Column: pone.0200003.s006.txt--Unnamed_510

Genes (305): HEG1, TACR1, POLR2I, BBS4, MAGEL2, SENP6, HK2, CREBRF, CACNA2D2, PPM1A, PTK2B, ESR1, UHMK1, MED4, PTPN23, BCL2A1, SH3GL3, ANAPC7, SHPK, VCL, LIG4, AGT, GBP2, MBD6, BATF2, SLITRK6, CLTCL1, TRPC6, NR2E1, TRIAP1, MEIOB, ATP6AP2, PSMA7, TMEM170A, POR, CD3E, ENO3, HNRNPK, ITGB3, ZNF182, SLC5A8, MFF, B9D2, IFT43, SFT2D3, CASP4, KIT, KCNA1, PPP2R5C, FARP1, GNAS, H2AB1, AGTR2, SLC2A4, CDC73, WHR1, SEC16A, DISC1, RPLP0, SRPRB, SELENON, KIF22, ABCC9, HMGCR, SELE, RFFL, TFCP2, PLK2, WDR81, DLX2, TGFB1I1, CACUL1, ADGRF5, RELA, OR2L3, S100Z, CXCR4, HAUS4, FGF20, MBD3L4, ATP12A, NCSTN, CSNK1G3, GRAP2, TSPOAP1, CABYR, AGAP4, ATP13A2, WWC1, IL31RA, KRT72, ADRA2A, STAT6, OR52J3, PTBP1, SLC39A5, PHLDA3, FZD6, OR5F1, PRPS1, ACER1, OCRL, ARMC6, ACTL7A, PDXP, MLKL, SNRPE, GRM2, SYT10, SYNGR4, CLIC2, EDA, ABR, MBTPS2, SGK1, TAF5, SFN, VTI1B, YOD1, CHCHD10, PRKAR1B, KLHL21, CIDEA, RXYLT1, OR13F1, COASY, TGFB2, KCNA7, TIMM50, VAV3, CUL4B, SOCS6, CNTF, MERTK, GSK3B, AP3M2, SUFU, MED16, BRMS1, CD93, COP1, HLA-DQB1, PRKAG1, PIAS4, CACFD1, NHERF1, SKOR1, DLX6, KCNJ6, ADAM10, GAL, IQSEC3, PTK2, CKB, PTHLH, ITGB1, ALDOB, F3, GSK3A, SRSF5, MPI, HADH, RAP1B, CHRND, COBL, RGP1, CTSB, LPIN1, CYTH2, OR6M1, LMTK2, NRTN, CRISP3, FGF9, TMEM33, GJA1, HEYL, NEURL1, USP17L2, TDG, CSPG4, AKR1B15, RBPJ, ASPM, RINT1, UBB, TAF11, RTN4R, VWA8, CAD, VEGFA, SAMTOR, TSPO, ID2, CD40LG, ROPN1B, LCK, SERPINB3, DHCR24, QKI, KLF1, RALA, MR1, SCN2B, ASF1B, TMEM161A, MC5R, AZGP1, TNFRSF14, HASPIN, PTGER4, PTN, PDCD2, ID4, FAM20C, CD46, SNRPN, DXO, SLC39A10, NECTIN2, ONECUT2, PSMD6, BAX, CTSS, LTF, GORASP1, TCF7L2, ADAM8, ZNF217, DROSHA, ADAM15, HAVCR2, CTDSP1, SARS2, TEX14, CAMTA2, SLC17A7, MEF2A, TDRKH, ACSS1, SLC22A2, SEC11C, MEF2C, OR2F1, BIRC2, PCDH15, FERMT3, SLC25A13, BCL11A, PYCARD, SNCB, GCGR, SLIT1, PLBD1, S100A6, RAB11B, FGF3, MOS, TNK2, RPGRIP1L, MRGPRX3, SOCS1, TWSG1, SEC24C, CTNNA1, KLB, PTAFR, ZC3H12D, AJUBA, SORL1, CRK, MDH1B, CACNA1F, EDN3, ALDH5A1, MPPE1, BEND5, FABP5, BCL10, IMPDH2, VLDLR, VRK3, MRPL27, RNF6, IGF2R, NIPSNAP2, HIGD2A, YARS1, ABCA7, CPS1, SMNDC1, ATP6V0C, HR, PAXBP1, SEMA7A, PSME2, ROBO2, CHMP4B, IFNA5, TLR9, ATP7A, TICAM1, NPRL2, EPGN, OR8J3
Column: pone.0200003.s006.txt--Unnamed_511

Genes (302): RPS27L, CTHRC1, SNX1, XRCC4, DNAJA3, CTBP2, ADAM8, AQP4, PLA2G2D, ELAVL1, ABI2, CALM1, NEUROD1, SHANK1, SLC22A7, CALB1, ADGRB2, ABRAXAS1, PRKRA, KCNK2, THEM5, DYNC1LI2, PMAIP1, OOEP, DDN, DNAAF2, OR5T3, NEDD4L, NAPSA, NUP93, P2RY6, HP, FGR, CEMIP, FBN3, SAR1A, SIN3A, NME4, B2M, FZR1, SERPINE1, CPLANE1, MCF2, OPRM1, CALM3, GCLC, BAP1, BIN1, IL6ST, TOB2, CCNH, ATP6V1E2, CD36, EIF5B, LPIN3, ELL2, SP100, WBP2, PGF, IFNL3, RPS27A, MRM2, STK36, ARHGEF16, NLRP5, MAP1LC3C, ABCB11, DNM1L, FBXW7, SHROOM2, SPCS2, ATP6V0B, HCLS1, RPL32, GNAS, NOL3, LEP, CABYR, CD47, RASGRP1, DNA2, TMPO, RAC1, MZT2A, ASXL2, SYT5, DRD5, ANKRD17, PTCH1, PDE1B, IDS, RPE65, PINX1, TRAF2, PLA2G10, ANK2, MAGT1, NGFR, SLC31A2, ADCY6, SEC24D, ULK2, BMP7, GATA3, RPLP0, NCK2, KCNH3, PDE3A, EFNA1, ADAR, PTH1R, OR2M2, CPM, MECR, RAB21, TRIB2, CD80, TGFB2, PFKFB2, ZMYND11, ITPR3, DBN1, UNC5B, TAS2R41, PADI2, LCP2, OS9, FSCN1, SCN11A, TRIM72, ZNF268, PPIB, BAD, SULT1A1, PRAMEF7, SIPA1, WNT2, GPR75, ZFP36L1, NR3C2, ACRBP, CAV2, MGST3, NLRP11, WFDC12, EEF1G, CASQ1, SYT7, FOXP2, MECOM, TTC21B, CNOT1, STXBP6, PPP2R5D, HOXC10, AMBRA1, GNAO1, ECT2, NR1I3, PPP1R12A, CIB1, KCNMB3, SMDT1, RBCK1, S100A7, CCL13, CDK5RAP1, HLA-DRA, PQBP1, TBL3, BNIP2, CFAP126, ATRX, TIRAP, APOBEC3G, COL9A2, OR1N1, CA2, CA6, WDPCP, SGK1, FIS1, MC2R, PPM1E, NPY5R, SYT16, LIMK2, RUNX1, NUFIP1, STX2, NUP58, ATF7IP2, SRPK2, NR2F1, GRIN2A, NUFIP2, CCSAP, ALG2, PSMB2, EVPL, HEG1, PITPNM1, RGR, ARAP2, PDGFA, GNG12, DCTN1, HOMER3, NECTIN1, UBTFL1, MAPKAPK2, YAP1, PAFAH1B3, GABARAPL2, MSC, NPY2R, ZNF12, SLC25A1, RDH14, ACADM, TBXT, CD27, LIPA, MMP12, XCL2, AHCTF1, DCSTAMP, BLOC1S1, SUN5, DNAJB6, PSMD3, CLIC4, PTPN11, DRD3, FANCD2, POLR3E, PLAC1, GRIN3A, DAB2IP, NPM1, PSMA2, TMEM190, NUDT12, TMC1, CDK5, IPMK, CDK5R1, PRKACB, EPHB2, TRPV4, SLC39A6, AGTR2, CYP27B1, KCNB1, CHAF1B, NTSR2, SEMG2, FEZF2, SDIM1, CETN3, ADCY3, CSF2, GLI3, NPTN, MYO1C, PRDM14, AIF1, RAD9A, PEX1, UPP1, APC, DRD4, SET, MAP3K1, CISD2, SETD2, TBL1XR1, PPY, HNF1B, KNL1, ATP12A, CD74, CCR3, TPBG, SLC31A1, CACNA2D2, RREB1, NSMCE3, DNAH5, PIP5K1A, KRIT1, CYP26B1, EBPL, TBKBP1, LAMTOR3, GALNT1, UQCC1, RAB43, HMGB1, PDP1, LFNG, FAM76B
Column: pone.0200003.s006.txt--Unnamed_512

Genes (307): PRPSAP1, CCNK, MEF2C, SORL1, GNL2, BBS4, ARX, PIK3R4, LGI3, KMT2E, IRF2BPL, TP53, DMRTC2, CD86, COMMD7, SMURF1, FGFR2, IPCEF1, HFE, NFS1, COL7A1, TGFB1I1, MTM1, KCNJ1, ROS1, DMAC2L, H4C16, RYR1, S100B, NDUFAF4, NECTIN1, ANK3, AKT1, TATDN3, IP6K3, RPS6KA4, MICAL2, ABCG8, TRPM1, SENP2, PTN, TGFBR3, DNM2, CACNG1, TAB1, RGS16, BMP4, SIX1, PKP2, ALPK1, CD96, DNAAF11, MAP2K5, SLC26A3, ATOH8, PPAT, CSGALNACT2, GPAM, EIF2A, ESRRG, SMAD3, PRAF2, CDH17, ZNF257, CCNC, UBR1, MAFB, ESRRA, LHFPL5, PAM, CRLF3, CFTR, PTGFR, MDFIC, WAC, CHST3, SLC9A5, OR5H15, TLN2, BAHCC1, PGAP2, STC1, CYP2C18, RPL3, RGS14, SLC25A52, UBE2U, BSPH1, NMB, RASA4, ENTPD1, UBL4A, FKBP1A, NR2E1, JADE1, TRPM8, CASP5, BMAL1, IFT57, PSMC3, SEH1L, CAPZA1, SLC12A7, RGS9, SIPA1L1, MTNR1B, COX7A2, ATP8A2, PHETA2, KANK2, USP18, RAMP1, CDON, NDUFS3, KARS1, MB21D2, DNM1L, PICALM, PSMB7, ERH, H1-6, CCND1, TRIM3, NBL1, ADA, NOP56, ADRA1D, NHERF1, MAPK9, KRTAP16-1, BBC3, UBE2D1, PLK4, FASTKD3, CXCL9, GDNF, OCRL, PAK2, CTSB, RAB32, HSPG2, F11R, SNCA, DDX43, LRP8, PPP3CA, RPA2, IFNA13, MAEL, C2, KCNA3, OR1C1, TMEM38A, KCNB1, G6PD, PKD1, SCN10A, TNFRSF1A, MAPK3, UBE2W, UTS2R, TSPAN12, CELF6, GABRA1, MRPL55, SHCBP1L, FADS2, KIF18A, ANAPC16, TYRO3, PPRC1, CRLF1, ANXA2, SLC30A1, MET, GINS1, DOC2B, APOA2, NCOA3, CDK5R1, NPFF, NUP88, CHRD, OSBPL6, SLC25A6, ITSN2, RNASEL, CRYGB, PAX8, SERPINI1, DAP3, PRKDC, AP3D1, RBBP5, MAF, VSIR, LCA5, ELP3, TGM5, NKX3-1, ADCYAP1, DUSP5, CCR5, DCP1B, LSP1, DYNC1I1, INTS7, NACA, DLG1, LARP4B, MED1, NPEPPS, APOL2, SNX4, NEIL2, LRRC59, GPR65, STK25, ARID5B, PXDNL, INPP5K, AVPR1A, GDPD5, SS18L1, ECHS1, FAM110C, MSH2, MAP2K2, THOC5, ZNF85, CALHM2, SYNE2, FZD9, MAS1L, ZBTB18, POPDC1, NAIF1, ADAM8, DUX4, ASCL1, DMRTC1B, SERPINF1, APEX1, CRHR1, SPHK1, TYMP, DLL1, CST1, P2RY6, DCX, RNF44, SNRPC, NR1H3, PLA2G4D, ALG5, AGR2, NAP1L1, SPINK13, CCL5, OGDH, EDEM1, NUSAP1, NOTO, CHAF1A, PLCD1, TNKS, SHH, VPS28, ACTB, CXCL6, FRZB, OR2T33, ARHGEF17, ZNF501, NTRK1, CCNA2, HMGA2, RGS12, NEFL, PGK2, SYCE2, NAV1, SH3RF1, PDHX, CHRNA2, TRAPPC6A, ATCAY, SLC11A2, COX8C, CD9, ANKRD50, PRKAR2B, PSMA2, PCYOX1, TFAP2A, PAPSS1, PDK1, TNFRSF21, FSCN1, NAIP, ATP4A, TGFBR2, CSF3, DHRS2, P2RX3, EHD2, TRIM63
Column: pone.0200003.s006.txt--Unnamed_513

Genes (303): BRMS1L, HOXB8, MTHFR, ATP6AP2, BMPR2, COL4A4, CLIP3, GBP6, FMO1, REPIN1, CLCA1, PFN1, ITK, OR2T7, TNKS, CSNK1E, GTF2F2, GTF2IRD1, PLCG1, PRL, SKP1, MEGF11, HLA-A, CXXC1, NDUFB7, IFNG, CCNT2, RNF222, FST, CEP85, TTLL2, KLRC4-KLRK1, HSPA8, FOXC1, PPT1, MRPL50, H3C10, BARD1, RUNDC1, OR4D5, TOM1, HOXA2, ALDH16A1, KIAA0753, USP36, OR10A4, NCKIPSD, BARHL1, GSK3B, CDK1, KCNN2, CELF5, CRLF1, TAF1, ASH2L, CLTA, TNIK, EFNA4, PTPN22, ARHGEF19, APOBEC2, ERCC5, USP17L2, NDN, TOMM7, GP1BA, GRIP1, COA7, NF1, UCMA, PRKCZ, RASGEF1C, YBX3, OMA1, PPP2R5A, CD74, SYK, PTK7, SLC5A6, ECI1, MDM4, FABP3, POLB, HCK, CNTNAP2, MAPK12, RPS21, UBXN8, CCNB1IP1, TIRAP, FGA, TG, MARVELD2, MARK3, CGREF1, SAR1B, ITGB1, CLMP, EPHB1, CABS1, CACNB2, GTSE1, GABRD, MRPL28, TRPV1, ICAM3, RGS16, VAX2, IGF2R, CSF1, MLN, TESC, OR2A1, MLEC, SAP18, FOXA2, IMPACT, SEPHS2, PARL, GOLPH3, SP3, EPHA4, CNDP2, NKX2-1, CACFD1, ABR, RAP2B, FZD10, SCO1, ARHGAP28, SHH, CHRM5, SATB1, SPINT2, MFN2, CHAC1, UCP2, UNG, PRDX4, GUCY2F, CSK, DLG4, DAG1, RPL5, CREB1, PRMT2, CA10, ITGA4, ITM2B, SNAI1, KCNMA1, ANO10, SEMA4D, RPE, CARD19, INSR, OR6K2, TRPV3, RNF112, RBM28, PIK3R2, SPATA31A5, XPO1, DAB2IP, OR52R1, CST6, OR2M7, FASTKD2, NCOA2, IFNA14, FOXM1, CCT7, STOX1, KIF24, FBXO6, DVL3, GCNT2, IFNA1, RPA2, LAMC1, GPC1, RAB3IL1, MICAL3, HIF1A, DAND5, TTC21A, ITGB1BP1, ERO1A, UBE2I, TPD52L1, ATF5, RCHY1, PROX1, MAP3K1, HDAC1, SYCP1, PLSCR1, SEZ6L2, BIRC2, CNGA4, PAWR, NCKAP1, XBP1, KIT, GBGT1, SYT1, SEMA3D, FOXN1, ACVR2B, UBQLN1, TRPC6, LVRN, LEP, KDR, SLC17A5, CAMK2D, OR6B2, SLC34A1, CCL21, KLHL23, ANKIB1, RRN3, FGF10, EZR, SIRT6, PPP2R5E, PRTFDC1, INHA, APOH, GBA1, WBP11, KDELR3, ZFPL1, SLC51A, GABRR3, NMNAT1, KDF1, ILK, ZC3H12A, WDR82, CFHR5, INPP5J, DEFA5, TUBG1, PCBP2, AACS, PPP1CB, DLG3, ANAPC16, COX6A1, TMIGD2, CD59, SLC25A11, EGR1, MAPK3, CPEB2, FLRT3, INS, H2BW1, ELOVL1, SOX10, GH1, SGCA, STON2, TRIP12, ATP2B2, LRRTM3, TBX1, STARD9, NOBOX, TWSG1, SPPL3, ANAPC1, DTNBP1, CTNNB1, OXT, NMNAT3, ATXN10, CD34, OLIG2, LCE1C, SEMA6C, SELENOT, SFXN1, SLIT2, CARM1, LTB4R, ATP2C2, ABRAXAS2, SAMD8, UBE2D2, SYT7, TH, PSD4, NHLRC1, RPS7, KIF20B, AOC3, SEMA4C, ASAP1, AGO1, KCNIP1, APOB
Column: pone.0200003.s006.txt--Unnamed_514

Genes (306): PRKCH, PARP16, NLRC5, CDK2, HABP2, TRADD, IRS1, FOXO4, SESN1, BCL2L10, NDNF, SLC24A4, ATP2B4, FLAD1, GAS6, MDGA1, MUC15, EREG, SMO, SLC25A19, GRIK5, PLCB1, ZNF492, OPALIN, BCAT2, THUMPD1, IFNA1, GCFC2, COL1A2, MAT2B, OR2G6, FOXJ1, PLOD3, ZNRF2, TBC1D2B, SCN8A, OR8A1, B3GNT7, SFI1, CDKN1B, TAS2R40, AP3S2, ABRAXAS2, INHBB, PARP3, TUBA8, SNX16, KDM1A, POLR1E, DDX28, NT5E, FOLR1, DYNC2H1, SQSTM1, GHR, SOX8, ABCB7, HAVCR2, COX7C, TSC1, TJP1, SCN1B, ANXA6, DGUOK, ZCCHC12, MSH4, ICE1, SH2D1B, CHKA, SLC6A3, HCN3, CSNK1G3, DLL4, MAG, RAC2, TCP1, SLC52A1, C1QTNF1, GTF2H4, KRT25, DEFA1B, IFNB1, ARHGAP24, CNIH4, INHBC, LRP6, ICOS, HOXD9, LRGUK, FAM9C, STAG2, MAP2K7, CACNA1G, UFD1, MAPK14, RNF151, VAV1, CAMK2G, WNK1, FEZF2, PKIA, ATP6V1D, F8, MBP, PAX2, IFT80, DPYSL3, SAR1B, ARG1, CLSTN1, IL11RA, PSMC5, SRPK2, CDKL5, LRIF1, IRAK3, TNFSF12, TRPM1, EEF2, ATP8A2, MYADM, EHF, PDGFRB, SRSF2, PTK2, MYH1, TUBGCP4, SSH3, PDK4, GHRL, BAG6, JAK2, PSMD9, OR8H2, FSHB, FYN, GAL3ST1, TENT5A, DNAJC15, ERBB3, SH3GL3, SLC6A8, RASGRP3, PLPP3, TBCC, RAB31, DCLRE1B, PAFAH1B1, CNR2, MYDGF, SELENOP, VAX1, YIPF5, TRIM36, UBE2K, ATG4B, PLXNB3, MRPS18B, SHANK2, C1R, SLC15A3, RPL4, CD36, AKAP1, FGF5, TAF4B, HLCS, CSF2, SPCS2, MSH3, PPP1R9A, SYNDIG1, ANK3, OR51F1, LINGO2, BRCA1, PSMD12, UQCR11, RPS3A, CCT3, PTGR3, PSMA1, LRTOMT, VPS28, SOX6, OR2F2, CCBE1, FLI1, APOD, NFE2L2, FAT4, ABAT, MAP3K10, DHRS7B, MINK1, DDX5, PPP2R3A, TRMT2B, UBE3A, PCLAF, HBG2, H1-6, PLCG1, CYP4F22, SEMA5A, PIH1D1, CTNND1, GOLPH3, TMEM131L, MTA3, FGF19, CACNB3, PPP1R2C, PAXIP1, LILRB2, LNX1, TIRAP, RASGRF1, CAMP, RASGRP1, ADAM2, TRIM63, RGS21, ESRRB, NPC1, SCAMP2, LRRC15, BEST3, COX18, ATP5F1A, GLS2, NPC1L1, VWC2, RAD9B, RPS3, RCC2, CHD3, RIC3, CNOT12, DUSP1, FBXW7, HSPA1B, FMOD, SPTBN5, HNMT, PRMT6, KPNB1, VPS36, FGF21, THRA, RAB35, SCEL, RPRD2, HIPK2, BBS10, JUND, STK38, TRAK1, ANGPTL4, BBS4, RPL22, CDC42BPB, TMEM150A, ALOX15, MAPK8IP3, ITGA1, SURF1, DHFR, SFRP2, PSPH, CUL4B, KLRF1, CYP17A1, IFT122, CSGALNACT1, NPR1, C7, DRC1, RRP1, TIMP4, IRF1, SENP3, PSMD7, CDX2, L1CAM, ACVR1B, FZD3, ABCE1, MEIS2, KIFC2, TLR1, AIFM1, HDAC9, NEUROD1, CENPW, USP33, NTN1, KLC3, H4C9, TPTE2, F9, CYP2E1, AKT1S1, DCLK2, APAF1, FAP
Column: pone.0200003.s006.txt--Unnamed_515

Genes (306): KCNH6, RPS13, GP6, NLRP6, RIPK1, NCOA2, PHB2, BRCA2, H4C1, PIM1, SH3GL1, C1QTNF2, NRN1L, TBX20, ANAPC1, CCL5, GPAM, LNX1, BMPR1B, PDCD11, SYNE4, NRXN3, SLC44A3, PLK2, MTF2, CADM1, HECA, PDLIM1, XBP1, CEP290, RAD50, TOMM20, SHMT2, ECT2, GCC2, PPP3R1, SYCP3, CCL11, OXA1L, EXT1, SPTBN4, UFSP2, CRLF1, FNBP1L, AMIGO1, GLO1, ING2, COPS2, PSMB9, HSD17B3, RAB11FIP2, RPS14, ASB18, IL1R2, RASGRP1, ESR2, CD2, FOLR2, SLK, TGFB2, LIPG, ZHX3, ASPH, GOLPH3L, C1orf210, PSMF1, CAMK1D, RFWD3, DYRK1B, HAP1, CXCL10, CCL3, HR, ANXA2, PTK6, H3C1, PCDHB11, TRIML1, TGIF2, PID1, LRRC38, ADORA1, LGALS1, PSIP1, HOXA11, POLRMT, TMC8, STK25, SETX, SPTAN1, TCF12, TGFB3, LPL, NDUFB9, MAG, ZNF451, TMC2, RAP2A, CDH1, SF3B3, CASP12, ENPP1, DENND1B, RBP4, SPAG16, PEX6, SYBU, SLC46A1, AP1B1, ARHGAP35, MRPL20, CLN5, AK8, INPP5F, COL5A3, FOXC2, MMP14, PTPN22, CDH12, PGLYRP1, MRPL49, H2AB1, PPM1F, NOD2, MKNK1, HDAC9, SPEF2, PEX7, TRIM36, RPS27A, CD1D, BID, FOXL1, HES1, DDX55, DCN, PPBP, CMKLR1, WNT10A, APOH, PDCD5, CUL3, IL12B, VAMP5, TGFA, DMC1, HSD11B2, ACADSB, ATP6V1G2, ELL3, CEP72, NCSTN, MYL2, SLC35A4, ADH7, TTBK1, MTNR1B, CST2, CDC73, OPRL1, LTF, ANXA6, ERC1, DIAPH2, CHD4, HAUS8, EYA3, GCNT1, HAUS4, TRAF2, BCAP31, CHRNA3, NCKAP1, TSPAN4, PTPRM, RASAL3, LPIN1, PAX8, KLHDC8A, B4GALT1, PPP1R15B, OPN3, LIMK1, TPX2, CTTN, TP53, OGT, IGF1, STAR, ITGB1BP1, OR5B3, RARS2, STAT3, TSPO, RABGEF1, GRM7, ANXA3, HOXA10, SYVN1, HTR2A, CHRM2, GPC1, ARHGEF5, DUSP1, ICMT, GAS6, TNIP1, ALOX15, CALB1, ATG14, NEBL, SNX12, ZNF593, DUS2, PDK2, CLN3, SCRT2, MED24, NPFF, ZNF174, WDR72, TMEM63C, LMAN2, ETS2, RHD, KRT1, CSRP3, DLL4, RAC1, EDN1, DVL3, CEBPB, RBFOX2, RPS4Y2, GSTP1, FUT7, TET1, MCUR1, H4C9, CXCL9, HARS1, CYB561, HDAC3, TTL, SIVA1, NUP98, PRKDC, SLC37A3, TIMM8A, UBD, RAN, TGFBR3, PDPK1, SEZ6, BTK, TAAR6, NR2C2, SLC17A7, YWHAG, DERL3, CAV2, TRIM16, KIRREL1, KDM4E, HIF1A, SSTR4, IL21, KCNC1, INSR, OR6K2, TAB2, ARL3, MUC20, KCNB1, TTLL5, DUT, FBXL3, CRYBA1, EIF2S1, MICALL1, IL16, SKA2, COX8C, OR2A25, PLXDC1, TERT, CREB3L1, PPP2R1A, GATA5, GAR1, CD276, NTF4, SYNJ1, NYX, BST2, RAB3A, OR4N2, CHST9, PRKAR1A, P2RX7, ROCK1, BAD, PPP2R2D, FGFR1, HPGD, ODAM
Column: pone.0200003.s006.txt--Unnamed_516

Genes (300): RNF8, RARG, BST2, RSPO1, GGA3, KIF4B, NCOA1, MSX2, DUT, CDADC1, VPS4A, STYX, PFN1, TWIST2, OR9K2, CNIH2, PLA2G6, NLGN1, UTS2, TNR, ABTB1, EFNB2, CRKL, ROPN1B, PSMC2, BMP5, POU2F3, HSH2D, HS3ST3B1, NCAM1, NR4A1, ARHGEF17, TRPV2, DACT2, DACT3, GABRA1, MAP7, VLDLR, MET, ALCAM, DGKG, TBC1D3C, OTP, PIP4P1, POLR1D, ALKBH1, GRIN2A, NOVA1, BANK1, PNOC, NRP2, SLC6A17, MAP3K5, WNT5A, CPLX1, PTEN, SPANXB1, EGFR, TAF4B, NPC1, OR2A5, TPTE, ZBTB1, RGS18, KCNJ4, ZC3H12A, LIMD1, ZKSCAN4, IFT74, HOXB1, ACSL3, KLHL41, OR8B4, OCLN, TNIK, CDC25C, ZSCAN20, NRARP, GLYAT, PKN1, CCL26, RTL10, CDH1, IFT20, MIER1, ZW10, FAM20C, DPM2, VAMP2, RCC2, PTPN22, SYT14, TLR3, UNC5B, PDGFD, MPV17, MCPH1, MTTP, PDE6G, GATA1, RNF175, NDUFB9, SMAD2, GRM1, VEGFA, TRIM6, URI1, EMX1, B4GALT6, IL1B, OR1L6, CCL20, PTK2B, FRY, RPL7A, CHMP3, HEXB, BLOC1S1, NF1, KMT5A, RAMP2, GNMT, TAT, KCNAB2, FGF19, OR3A1, PIK3R4, DZIP3, SKOR2, SEMA7A, FAM170B, OR51Q1, RPS27A, KLF4, RAB11A, GDF5, LY96, RTKN, ARHGAP6, CEP170, UBE2NL, IL5, FOXQ1, KATNB1, GPSM2, A4GNT, NFIX, TUBD1, IL4, TOPORS, COL11A2, ADH5, TBXA2R, GPD1, PRKAR2A, CUL4A, DYNLL2, ITPKA, DOCK1, SLAMF1, ANAPC4, SOX17, ARSI, RASA3, GATA6, CSF1R, SERPINB9, SMC1A, IGF2R, TINF2, RPL4, MBD1, SCG2, TXNDC8, ATAD2, TOMM70, TNXB, ZYX, KCNK3, UBE4A, LIM2, PPIF, PSMB1, NPR2, TXNRD1, SH3BGRL, FOXL2, IL31RA, MRPL51, TBX18, SPAG9, HOXB2, OBSL1, NR1H4, CASP1, HAUS7, CHRNB2, CCZ1B, ACP5, FFAR4, CAPN1, VCP, MTUS2, TNFRSF11A, EPS15, GPS1, RAB7B, BRCC3, TTYH3, WNT11, FKBP11, ITGB1BP1, KIFC3, CLU, ARHGDIA, MYLK, KLRK1, PEX5, LHCGR, MRTO4, LARGE2, HPCA, SRPX2, ZC3H11A, MYH14, ID1, FYN, RPS6KL1, INPP5B, TNFAIP1, RAB9A, HLA-E, TBC1D15, CLSTN2, PPP4R2, PANK2, NKX2-1, POFUT2, GDNF, CDK5, WDR6, EGFLAM, PRMT6, OXTR, ANP32B, KCNJ2, LMOD1, TNFSF14, RUSC1, AMFR, H3C11, ACTB, KCNH6, KCNH1, UBE2Q1, SLC25A32, GFM1, VPS41, MEF2C, SLC25A33, RAB8A, FOXI2, CELSR3, ZNF365, SERPINA1, ACKR3, SPAG16, KIF23, TMEM165, PDZK1, OR4F6, SSTR2, CD24, PSMB10, CCKAR, PRSS38, CYP2C18, MOV10, CD300A, WASF2, DNM2, RPL32, MYO9B, CCNB1, ACTN4, PSEN1, NRG1, SPO11, DRD1, TIAM1, CDH23, MKI67, BAMBI, GNAI2, PLRG1, LPCAT1, MTMR2, KCNN2, SLC25A11, ACSS1
Column: pone.0200003.s006.txt--Unnamed_517

Genes (301): KPNA4, JAK2, ASCL1, TAS2R16, AVPR1B, MFN2, KIF23, NOTCH1, FZD6, AZIN1, DPY19L2, BTG2, STS, BST2, TRPM3, PTK6, TENT4B, SCRT1, STYXL1, CACNB3, OR4Q3, HTT, CDKN1A, CAMK1, NFIC, PPP3R1, HACD1, MYO1E, MMP14, BLOC1S1, ADM, MSX1, BDNF, ARPC3, SSBP1, DPAGT1, OR13C3, IFNGR2, SEC24C, CHMP2A, ACTL6B, BCL6, ARSH, ENDOU, GAS2L1, OCRL, CDC5L, MYD88, SUMO3, APOC3, LYPD1, SKP1, KRT31, EPS8, PAQR6, TFPI2, SEMA6C, GNAQ, MLYCD, OSBP2, RC3H1, PIK3C2G, MCHR1, POU2F2, ADD3, EBI3, TIMP4, CNOT8, PTK7, TRPV4, NSMAF, BMP4, TRIM15, FGF23, CAV1, ARFGEF2, NOS3, SNTA1, XCL2, ARRB1, GPR143, GRK4, PCDH12, SRPK2, GLO1, STK39, NCK2, PLSCR1, MAP3K14, KDM7A, CIB1, DPYSL2, DZIP1, SGCZ, IFI6, SREBF1, NEFL, KCNN4, CALM2, HSPA1L, APOH, MAP3K9, NAMPT, PINK1, RUNX1, SRFBP1, CACNG7, AMOT, SLC13A5, SLC26A4, SAV1, UXT, KAT2A, ATP5PO, ELOB, ATP7A, STARD3, DHRS13, MSN, STAT3, PSMD2, IL24, EIF4G1, RPS27A, MAST3, IL6, YWHAG, SPAG9, CFAP263, CPAP, WDFY3, MTA2, SMURF2, GET3, FGF17, SRGAP2C, UBE2J1, GPR31, H3C1, GFI1B, MTCH2, RANBP9, UBC, STAT1, PLA2G6, FNIP1, PITX2, CDC25C, KRTAP21-1, RSF1, TRIB1, CDC40, VCY1B, OR8B8, EREG, MB, TMOD3, RDH8, CUL7, ATF1, PRKAA1, TENM4, IL4, TAF9, DDX3X, SCN8A, USP1, SLC11A1, MRPL48, KGD4, EBF3, SLC5A6, HOXA7, ADAMTS7, SERPINE1, GTF2H5, SNX4, SEC24D, PCF11, STXBP5, PIK3C3, STEAP2, TMPO, ZNF335, GUCA2B, HES5, FNBP1L, ANGPT2, SNAI2, MFF, TNFAIP2, EPHA4, POLR2L, MZT1, TNFSF10, LIN9, KERA, NICN1, SOCS1, RIPK2, EPHA7, MRPL18, KCNC1, NDUFS1, AHI1, RBM38, TNFRSF11B, LPIN2, ATP1A2, ASXL1, KIF3A, CAV2, DNM3, CDC42EP5, EXOC3, FYN, PFN2, DRD2, AR, USP31, UNC5CL, FN1, SRI, SH2B1, FKBP4, DNM1L, H4C1, LGI4, RPL12, STAT2, SOCS3, DMC1, UBQLN4, ASTL, NRN1L, CYP4F22, NDUFB3, CERT1, COMMD7, CRTAC1, OGG1, NAP1L2, FAM13A, CDSN, CSF2RB, OR10X1, ADGRG1, OR5C1, AKAP6, SMDT1, SPPL2A, NT5E, NPEPPS, BMP8A, PIGY, PPP1R1A, SLC16A1, MEI1, CD83, MAPK4, EIF3G, PSMC6, CREG1, OTUD5, DYRK2, NLRP1, PRDX5, CLIP3, TP63, ADAMTSL1, SPTBN1, RPS6KB1, ARC, TGFB1I1, HEPHL1, HMGB2, FOSL1, KCNB1, SLK, NFKB1, CDIP1, SYT14, SH3KBP1, MED1, ACTN4, PKP4, YTHDF2, FAU, ZFP14, ATP1A4, SIRT4, NEDD4, TUT4, HCN2, APEX1, CERS2, OR2Z1, GATC, NCOA4, CYP2C19, TNFSF11
Column: pone.0200003.s006.txt--Unnamed_518

Genes (301): OR1K1, LMO1, AKAP13, ROBO2, CDKN2D, PELO, DRD4, DNM2, GPR150, PCP4, EIF2B4, PMS2, TNIP1, ANO10, NCK2, ZMIZ2, TNFRSF12A, FOSL2, UPP1, APOE, CCNL1, SH3BGRL, FOXP3, UGT3A2, DRP2, TMEM33, TWF1, KCNA5, STOM, STMN1, RAB3GAP1, GFPT2, MAPK7, GSK3B, GATA6, XCL2, DISP1, TRIM35, ADCY7, DNAAF2, RBPJ, GRXCR2, HAAO, ACSS1, DCUN1D3, ADORA2A, B3GAT3, GIPR, DMAP1, REP15, ATP5ME, IFI30, CA4, TWSG1, CLCN3, ANGPTL3, B4GALT6, PCDH11X, CX3CR1, ARHGEF11, IL31RA, PALM, SMPDL3B, NUP62, PEX26, TENM4, FCGR1A, PIGC, TMEM38B, NOA1, MAP3K13, NCK1, TWIST1, SPOCK2, FBXO31, AVPR1A, IGFBP6, CCR7, HAS2, CDK4, ELAVL4, CELSR1, CLU, NUBPL, CX3CL1, NSMF, FASN, AKR1C2, CHRNA10, RACGAP1, FLNA, NDUFA7, GDF7, INSIG2, TCF3, FICD, LRRK2, PRKACA, PTCH2, GPR45, TUBB4B, BBS2, COX7C, DDX17, WNT5A, AKIP1, CARD19, RAB31, SLC13A4, EIF1B, CP, UCP2, DLX3, NCKIPSD, NPM2, PSMD7, H3-3A, PSMB10, PDPN, UNC13A, CALCRL, TSPO, EN1, MACROH2A1, TLE6, BHLHE41, ADRB2, EHD1, CCK, ABHD12, WNK3, LAMP2, RAB34, GMIP, ZNF268, TBC1D5, ARHGEF4, CD40, PAPOLG, TPBG, PLK1, NOTCH4, ESR1, NLK, SLC25A32, TNFRSF21, KATNA1, IRS1, SMC5, TIMELESS, HSFY2, FER, TRPV3, GBP6, UHMK1, DEK, PKP3, NIBAN1, CACNB3, CMA1, CYP11B2, ALOX15, JUND, ADGRG2, TUBB2B, RBFOX2, LRFN3, SARDH, CFAP263, CCND1, INO80, PSMA1, WNT2, PPAT, MTOR, MAD2L1, INCA1, CNTN2, ITGB6, BRCA2, SEMA3F, NR4A3, DAZ1, KCNH4, MKKS, NR1H4, ZNF736, WDR81, GDF10, TNFRSF4, TAF5, CBX4, CRY2, SLC39A1, MYLK2, DNAJA1, CALB1, BFSP2, GPR171, CLDN19, MASTL, HTR6, RPA3, ZNF254, RSL1D1, TARBP2, CDK2, CDC25B, MRC1, ZEB1, CYBA, COX7B, RRBP1, PBLD, TXNRD1, FGF10, TEX11, SDR39U1, NFKBIL1, GAP43, DHX37, SMAD2, PIEZO1, SDK1, PDZRN3, KAT5, KLF6, SPTLC2, MMP26, HSPA1B, TICRR, ISG15, MS4A1, MORF4L2, PDE7A, KIF20B, CSPG5, SIRT2, RBM38, COG7, RARA, LAMTOR4, ZFP36, VPS18, SLC27A2, SLITRK5, ENG, CCL23, TSC2, HGF, CDK5R1, HMGB1, ADRA2C, KIDINS220, SLC6A20, FITM2, FFAR4, XCL1, ANK1, FOXO3, DMP1, DSTN, CCNT2, OR4F3, TBCCD1, BRCA1, DLX5, PDP2, OR4M1, IAPP, FETUB, UBB, PIK3IP1, GRIK2, VGF, SLAMF1, SLC17A5, NR1D2, CD3E, KCNA3, CAMK2D, POLR3H, INSR, DOC2A, MMD2, FOXH1, ASPNAT, BICD1, TRMT112, ESD, MAPKAPK5, NDFIP2, AGER, ACTN1, ERCC5, TRIM27, G6PD, HRAS, YWHAB, MAP3K12, KIFC2
Column: pone.0200003.s006.txt--Unnamed_519

Paper: PMC6049916 (part 106 of 145)
